Paper: PMC10993702
Source: Rummagene, which extracts columns of genes from supplementary tables. Genes are given as human symbols even where the study used another organism, and not in the table's order.

Column: MGG3-12-e2419.nxml-TABLE_1-BRMS1
Genes (39): AKT1, BAD, BAX, BCAR1, BCL2, BCL2L1, BCL2L11, BMF, CASP3, CASP8, CAV1, CDH1, CEACAM5, CEACAM6, CTNNB1, DAPK2, EGFR, ERBB2, FN1, ITGA5, ITGAV, ITGB1, MAPK1, MAPK3, MCL1, NTRK2, PAK1, PDK4, PIK3CA, PTEN, PTGS2, PTK2, PTRH2, SIK1, SRC, STAT3, TLE1, TP53, ZNF304

Column: MGG3-12-e2419.nxml-TABLE_1-ANGPTL4
Genes (39): AKT2, ANXA5, BDNF, BIRC5, BRAF, BSG, CALR, CCND1, CDCP1, CFLAR, CHEK2, CSPG4, CTTN, CYCS, DAP3, DAPK1, E2F1, EGF, HGF, HIF1A, IGF1, IGF1R, ILK, ITGA2, ITGA3, ITGA6, ITGB4, MAP2K1, MTOR, MYBBP1A, PIK3CG, PIK3R1, PTK2B, RHOA, SKP2, STK11, TIMP1, TLE5, YAP1

Column: MGG3-12-e2419.nxml-TABLE_1-CXCL12
Genes (36): ABHD4, AR, ATF4, BAK1, BID, CASP9, CD44, CDKN1A, CDKN1B, CDKN2A, CDKN3, CLDN1, CXCL8, FADD, HMCN1, ITGA4, ITGB3, KLF12, KRAS, LGALS1, LGALS3, MAPK8, MMP2, MTDH, MUC1, MYC, NTRK1, PIK3CB, PLAU, PLAUR, PLK1, PYCARD, SESN2, SMAD4, TGFB1, TNFRSF10B

Column: MGG3-12-e2419.nxml-TABLE_1-THBS1
Genes (36): ABL1, BIRC3, CCAR2, CCN6, CCR7, CDK11A, CDK11B, CXCR4, EDA2R, ETV4, FAS, GLI2, GRHL2, HMGA1, HRAS, HTRA1, IL6, LATS1, MAPK11, MMP13, MMP9, MSLN, MTA1, MYO5A, NOTCH1, NQO1, NTF3, PPARG, PTHLH, RAC1, RHOG, RIPK1, S100A4, SIK2, TNFSF10, XIAP

Column: MGG3-12-e2419.nxml-TABLE_1-CEACAM3
Genes (37): AFP, AKT3, CCN2, CD63, CDH2, CEBPB, CEMIP, CLU, CPEB2, CSNK2A1, EDIL3, EEF1A1, EIF2AK3, EPHA2, EZH2, FASLG, ITGA8, LAMA3, LAMB3, LAMC2, LTB4R2, MAVS, NOX4, OLFM3, PBK, PRKCA, RELA, RHOB, SATB1, SERPINA1, SIRT3, SOD2, SPINK1, TLN1, TNFRSF1A, TSG101, ZEB2

Column: MGG3-12-e2419.nxml-TABLE_1-PPP1R13B
Genes (37): ABHD2, BRCA2, CD24, CRYAB, DOCK1, ELANE, EPHB6, FGF2, HAVCR2, HK2, INHBB, IQGAP1, KDR, KL, LTF, MDM2, MET, MGAT5, NFE2L2, PARP1, PDCD4, PHLDA2, PLG, PRKCI, PRKCQ, PRP4K, RAF1, RANBP9, RB1, SDCBP, SESN1, SESN3, SP1, SPIB, TRIM31, VTN, ZBTB7A

Column: MGG3-12-e2419.nxml-TABLE_1-PDGFRB
Genes (36): BMP6, BNIP3, BNIP3L, CASP10, CASP6, CBL, CD36, CDH3, CPT1A, EEF2K, ELK1, HMOX1, KDM3A, LMO3, LRP1, NRAS, PAK3, PAK4, PIK3R2, PIN1, PLAT, PPP2CA, PRDX4, PRKACA, PTK6, PTPN11, ROCK1, SLC2A1, TLR3, TUBB3, TWIST1, UBE2C, VEGFA, YWHAZ, ZEB1, ZNF32

Column: MGG3-12-e2419.nxml-TABLE_1-GLO1
Genes (39): ADCY10, APOBEC3G, ARHGEF7, BAG1, BCL2L15, BST2, CCN1, CD151, CEACAM1, COL13A1, COL4A2, CTNND1, FASN, GDF2, GLUD1, IFI27, ITPRIP, LPAR1, MMP11, MNX1, MYH9, NOTCH3, PAK2, PIK3R3, PPP2R1A, PPP2R2D, PPP2R5A, PTPN1, RAD9A, RBL2, RPS6KB1, SFN, SIRPA, SIRT1, SNAI2, TNFRSF12A, TPM1, TRAF2, VPS37A

Column: MGG3-12-e2419.nxml-TABLE_1-CCDC178
Genes (34): ADAMTSL1, BAG4, BCL2L2, BUB1, BUB3, CDC25C, CDK1, CEACAM4, CRIPTO, CRYBA1, CTBP1, DLG1, DYNLL2, EDAR, F10, F3, FER, HSP90B1, IKBKG, ITGB5, MAD2L1, MAP3K1, MAP3K7, PDCD6IP, PXN, SCRIB, SERPINB1, SETD2, SH3GLB1, SHC1, SLCO1B3, TFDP1, TP73, TSC2

Column: MGG3-12-e2419.nxml-TABLE_1-ANKRD13C
Genes (38): ACTG1, ANGPTL2, ANXA2, ARHGDIA, ARHGDIB, BIN1, CASP2, CCDC80, CDC42, CSK, ENDOG, EZR, FBLIM1, FOXC2, FOXO3, GNE, IRF6, LDHA, MAP2K2, NTRK3, PDPK1, PIK3C2B, PRKD1, QSOX1, RACK1, RBFOX2, RHOC, RPS6KA3, SERPINE1, SFRP1, SLC39A6, SMAD7, SMARCE1, SPP1, TAGLN, TIAM1, TNC, XAF1

Column: MGG3-12-e2419.nxml-TABLE_1-MAOA
Genes (30): ACP1, AFAP1L1, ATF2, CEACAM8, CRABP2, CTNNA1, EHMT2, FOXA1, GKN1, GSK3B, HSPB1, ID2, JUP, KRT14, NDRG1, NGF, OCLN, OGT, ONECUT1, PCNA, PIP5K1C, PITPNC1, RAC3, RHOQ, S100A7, SIRT6, SPHK1, SRSF3, STK38, TP63

Column: MGG3-12-e2419.nxml-TABLE_2-Id
Genes (20): ABCC5, AURKA, CCNA2, CENPK, CIT, EXO1, EZH2, FAM111B, HELLS, KIF18B, MAD2L1, OIP5, ORC6, PRC1, RAD54L, SKA1, TACC3, TPSB2, UHRF1, ZWINT
